Paper: PMC12613006
Source: Rummagene, which extracts columns of genes from supplementary tables. Genes are given as human symbols even where the study used another organism, and not in the table's order.

Column: mmc2.docx-2-raw_name
Genes (53): ABL1, ADCY4, ADCY7, ANAPC1, ANAPC4, CCND2, CCNH, CDC14B, CDC16, CDC20, CDC25C, CDC27, CDC6, CDC7, CDK1, CDK6, CDK7, CDKN1C, CDKN2B, CHEK1, CREBBP, DBF4, DRD2, E2F5, GADD45G, GJA1, GNAI1, GRB2, GRM5, GSK3B, GUCY1B1, HTR2B, ITPR1, LPAR1, MAP3K2, ORC2, PDGFD, PLCB2, PRKG1, PRKG2, RB1, RBL1, SKP2, SMAD4, SOS2, SRC, TFDP2, TUBA1A, TUBA4A, TUBA8, TUBB2A, WEE1, YWHAE

Column: mmc2.docx-3-raw_name; mmc2.docx-4-raw_name; mmc2.docx-5-raw_name; mmc2.docx-6-raw_name
Genes (22): ADCY4, ADCY7, DRD2, GJA1, GNAI1, GRB2, GRM5, GUCY1B1, HTR2B, ITPR1, LPAR1, MAP3K2, PDGFD, PLCB2, PRKG1, PRKG2, SOS2, SRC, TUBA1A, TUBA4A, TUBA8, TUBB2A
